Paper: PMC6141794
Source: Rummagene, which extracts columns of genes from supplementary tables. Genes are given as human symbols even where the study used another organism, and not in the table's order.

Column: main.nxml--Sampling_location; main.nxml--Metal
Caption: the alveolar region of the lung of adults (male and female) in the area (**Table 3**)  Estimated doses of metal particles in different regions of lung at various studied sites of AkurePbAK1Trachea-bronchialExtra thoracicAK2AK3AK4ArK5AK6AK7AK8AK9AK10
Genes (9): AK1, AK2, AK3, AK4, AK5, AK6, AK7, AK8, AK9

Column: main.nxml--Site
Genes (8): AK1, AK2, AK3, AK4, AK6, AK7, AK8, AK9
